Paper: PMC9411202
Source: Rummagene, which extracts columns of genes from supplementary tables. Genes are given as human symbols even where the study used another organism, and not in the table's order.

Column: 41467_2022_32674_MOESM7_ESM.xlsx-Figure_5-Unnamed_2
Genes (5): GAPDH CCN1 AXL CCN2 ANKRD1

Column: 41467_2022_32674_MOESM7_ESM.xlsx-Figure_S4-Unnamed_1
Genes (7): VEGFA AXL YAP1 CCN1 GAPDH ANKRD1 CCN2

Column: 41467_2022_32674_MOESM4_ESM.xlsx-Sheet1-siTEAD1_2_3_4
Caption: activation of the TEAD luciferase activity than the WT HHEX (Figure S4b). Notably, the N**1**  Supplementary Data 1
Genes (331): NRBP2 C1QTNF6 B4GALT5 SH2D3C SMIM10L2B EMP1 IGSF1 FOXO4 SET FOXP4 REEP2 STS ID3 CCDC69 C21orf58 ASAP2 RAMP1 AOAH SESN3 KBTBD8 UNC13D ENPP5 IGF2BP1 ATOH8 NGEF GALNT5 NYNRIN TSPAN5 FOSL1 ART5 UBE2N SYNM SPOCK1 SMAD6 C2orf72 TNXB PLEKHH3 AMOTL2 GDA ATP6V0A4 PGPEP1 MYPOP TMEM8B EGR1 APH1B TEAD1 SNCG LIAT1 C11orf71 ZBTB46 DBP MTMR11 ELK3 MIMS1 PLEKHA2 SAT1 RASSF5 SEMA3C ANO2 CSPG4 LRRN4 DHRS2 RBP1 PAQR8 EID3 L3MBTL1 JAK3 EPHB6 ARL6IP1 SERPINI1 F3 GNG7 COL5A2 DYNLT1 SEMA7A IRF7 WSB2 PAQR6 BCAR3 MMP11 ALPP KRTAP2-3 SYNPO CCN2 ZNF358 KAZALD1 CASP3 ADAMTS7 ITGA2B TRUB1 RAET1E SYP ITIH4 AXL ZNF221 AMMECR1 KIAA0513 ADGRF1 TPM4 DUSP5 TBX3 SCUBE1 TM7SF2 FSCN1 SERF1B GANAB KBTBD3 SULT1A4 TAX1BP3 ZNF618 NAV3 GPR135 ARSA TESK2 NLRP4 B3GNT9 AKAP6 MEIS3 ALDH1A3 ANTXR2 SYNE2 GALNT7 ACLY SH2B1 SRGAP1 ZNF219 SAMD11 NT5E SCRN2 CR2 HOXC10 CRIM1 MEX3A AKAP12 SOX4 TMEM191B SOWAHB TNS2 GPR35 MED11 TEAD4 SYDE2 TIMP2 RHOU PDLIM2 CLEC18A LONRF2 PRR15 LIN7A NHLRC3 KLRC2 TRANK1 SERTAD2 NFATC4 TMEM64 ZSWIM4 OGFR PALM3 HABP4 HLA-DMB COL12A1 KRT81 DEGS2 MAML2 ST6GALNAC2 ZBED2 TEX19 NR4A2 SLC2A3 NOTUM CCND1 COL17A1 ADAMTS14 C1RL UGCG KCNN3 FGF11 NICN1 RBM20 KLHDC3 S1PR5 ZNF821 CKMT1B GDF15 LMO7 MAP2K3 SLC25A35 DDIT4L SYT12 COL4A6 WWC3 BDH2 ARID5B FERRY3 TLCD3B MKNK2 ABHD5 DPYD PNRC1 GJB3 SLC6A16 GPRC5A ARID3B ATP8B3 FHDC1 CD55 CYP1B1 ING4 CORO1A MDFI GOLT1B DNM1 BSN MAL2 SLC35G1 DENND6B CLDN3 OCLN PANX2 SBK1 PRICKLE4 TNFRSF21 FOXP2 EXD3 CREB3L4 PLCB1 BTN2A2 ZCCHC24 SORBS1 CHST11 FAM78A MXD4 CA13 ACTMAP SLC12A5 GAB1 GPRC5C ADAM19 OSBPL5 NES ZNF488 RAB37 ABHD8 CARMIL3 PRR36 IL11RA TPD52 STN1 DKK1 SLCO1B3 AKAP19 ZNF467 ANXA3 ETS1 FRAT2 TMEM63A BBC3 NR6A1 FBXO24 KLK1 ODAD1 ANK1 AKR1E2 RND3 AQP3 PROM2 MPP2 COL9A3 ODAD3 SNN TNFRSF11A PALM DLG4 PCDHAC2 PEX6 PLCD1 ONECUT3 CACNA1I MCF2L PBXIP1 MOSPD1 GPRIN2 DOK4 DENND5B SOCS2 IQCN SLC35F3 BHLHE41 FAM171A1 ZNF814 TMED7 CAV2 RBM24 CPA4 VSIG10L TJP3 ARTN MTHFR IER5L NDRG4 STC2 AAMDC SUN3 ZNF804A ZNF608 RIBC2 CHRNB4 GAST C3orf80 ID1 LIMD2 SARDH ZNF385A HOXB4 IRS2 INPP5D KRT80 SKIDA1 CAMK2N2 THBS1 ABCA12 GPR162 BTBD8 RASD2 TMT1A C1orf116 SERPINA5 SEC31B CLIP4 FNDC4 SLC38A3

Column: 41467_2022_32674_MOESM4_ESM.xlsx-Sheet1-siYAP_TAZ
Caption: activation of the TEAD luciferase activity than the WT HHEX (Figure S4b). Notably, the N**1**  Supplementary Data 1
Genes (662): WBP1 TNC YOD1 PRR36 LMO2 NCEH1 ETS1 KIF3C ZDHHC11B PIK3IP1 OLFM2 ZBBX AHRR TJP3 TUBA1A CFAP251 CD24 KLLN RALGPS1 MIMS2 ZNF214 TEX9 SLC35F3 IFT70A IFT140 LRRC37A3 ALOX5 ST6GALNAC2 SAMD3 CRIM1 SAMD9 PDLIM2 H2BC21 GNG7 UGCG BDH2 FCGBP LRP2BP RBM24 FRAT2 ARID5B KRABD2 RSPO4 TP53INP1 LURAP1L FAAH2 PIP4K2A KIF17 TNFRSF12A SPP1 ILDR1 NDRG4 DLG4 PADI3 PLCB1 SEMA7A PDLIM1 VWA5B2 BTBD8 C1QTNF6 CIMIP6 LYZ GPR15 STOX1 DISP3 ZNF182 EAF1 WIPI1 SHFL FBXO24 ANKRD22 DSC2 SLCO1B3 MYPOP ARSA DNER ZSCAN30 DHRS12 MT1F ATP2A3 F3 CCDC187 FRAT1 USH1C POLD4 TMEM63A ZSWIM9 PLCH2 DUSP7 DIRAS3 GALNT5 PDGFB EVI5L STK32A SAT1 PCDHAC2 VGF SH2D3A SCN2A CCDC191 FHDC1 PBX1 ARSD ANKRD36C WTIP PLD1 PROM2 LY6D BPHL TMEM42 PDK4 DRC12 PPARG TCP11L2 FAM227A MYOM3 MAP2 TINAGL1 SPTSSB DNAH2 SEC31B KIAA1217 CPT1C MMP11 SSBP2 COL5A2 ADPRHL1 EPHB2 PAQR6 DPP4 ZNF467 SLC7A5 SAV1 MR1 HLA-DRA TMC1 CABCOCO1 SEMA3D CENPQ CYP4F12 CACNA1I CAPS2 BCAS3 COL9A3 TNFRSF10C LRRC4B BTN3A1 PEX6 VWA7 PLA2G7 C6orf141 TMTC1 ZBTB8B LAMB1 CDK18 IFFO2 NOXA1 TMEM170B RHOBTB1 TTLL6 COL4A5 LRRIQ3 FN3K RIMS3 TRIM22 HES2 TMEM8B COL4A6 SLC6A16 MIMS1 LYPD6 CYP1B1 NYNRIN BBS2 RAB26 AOAH FAT2 MAML3 ANKRD33B ZFP90 EME2 SLC7A8 ZSWIM4 AK7 NICN1 PDE2A NOTCH3 SPTBN4 THNSL1 SLFN5 PRAF2 MTMR11 ADAMTS10 DDAH2 SOWAHB NEK5 EZR NAPEPLD PTAFR JAK3 RORC TERT C5AR1 LEMD1 MXD4 NR4A2 ARHGDIB GRAMD1B RGS6 UCP2 BAZ2B ATP6V0A4 UPP1 FSTL4 GNAZ FOSL1 H3C6 PAIP2B PITX3 MLLT3 TLR1 NR4A1 TAGLN CCDC146 PRUNE2 C1orf116 GNG13 IQCN ACCS IFT27 AXL KRTAP2-3 GPR162 XPC ALPP MEGF6 WWTR1 ANGPT2 PPM1N MYB ORAI3 TSC22D1 EPS8L3 SMIM10L2A ARSG CARF PRICKLE4 LIAT1 ZNF862 PITPNM3 GTPBP6 LRRC27 SYTL2 THTPA ATG16L2 PLA2G4D FRY LEKR1 HYKK C8orf58 BFSP1 GJA1 HID1 RFX3 TRIM46 PELI2 MAP1A NPNT FKBP7 NEURL1B CFAP74 RBMS1 E2F5 ACAD10 GANAB GPR179 ATOSA SH3PXD2A TNFRSF11A MCF2L SYNE2 SLC2A12 EBF4 MAFF SCN4A CCN2 HECW1 ZFHX2 WDR31 SYDE1 LATS2 NFATC4 NLRP1 KRT81 APOBEC3H NAV3 HYAL1 INTU SMAD3 PCYOX1L ABCA12 CCNB3 CFAP206 PRODH SRGAP3 GCNT3 CAV2 CACNA1A HABP4 OAS1 CPA4 USP9Y COL17A1 KIF26B NIPSNAP1 LRP1 ZNF585B H2AC25 LGSN TM7SF2 GDPGP1 BCO2 LIMD2 COL4A3 MYO15B SHC3 C12orf76 TNS4 H2AJ ARHGEF9 ADGRF4 CD52 CRYL1 LAMB3 NEIL1 CDK6 FJX1 ALDH3B1 PLCD1 BSN SPNS2 PIERCE2 KLK1 ATOH8 EPN3 WDR54 GPNMB NOVA2 PIR CLSTN2 NES S100A10 CARMIL3 TENT5B EPHA2 GRAMD2A AJUBA PTCHD4 CCDC184 CACNG8 DMPK MUC13 ANXA3 FAM78A NOXO1 DUSP5 LOC400499 AKAP6 MBD5 STN1 SLC67A1 KRT23 KRT7 TP53I3 MAP3K12 AKR1C3 TPM4 GDF15 MAN1A1 FOXP2 SOX30 DNM1 DTNA COL12A1 MAFB DENND6B PCLO CATSPERQ KRT80 SYNE4 ID1 ASB9 KCNQ1 MFSD2A TSGA10 ITGAX PHF21A DNAI1 LYRM9 TBC1D8B IGSF9 MLXIPL GADD45B PLA2G6 GRAMD4 CREB3L3 NUAK2 AQP1 DDIT4 NRXN2 CCND1 C14orf93 INPP5D DNAH1 ZNF385A TRIM29 KLHDC8B CTHRC1 SLC35F2 ACAD11 GPRC5A TPRG1 ZNF554 ADAMTS7 CLDN3 MRC2 DNAI3 H2AC6 PRXL2A AMOTL2 FOXO4 RHOU LDHD SPRED3 NFASC ADGRV1 HLA-DMB ANKRD24 LCA5 FXYD3 OTUD7A ENPEP CA11 CAPS PPP1R1B SOX4 CALHM3 DMC1 FTCDNL1 HK2 VASH2 SAMD5 SCG2 KLRC2 TRANK1 MRS2 LOXL4 ID3 LRRC23 SPOCK3 KRCC1 ITGB5 CRIP2 SMIM13 TNXB ACVRL1 DKK1 SNCG DNAJC22 H1-2 ALPK3 NKPD1 THBS1 VSIG10L SUMF1 VSIR HEPH RGS5 GABRG2 F5 NECTIN4 SARDH TRIM2 IGF2BP1 CCDC92 NEBL ABCC3 BHLHE41 TBC1D32 CPM CYP1A1 PACSIN1 SYTL1 FGFBP3 RUNX1 REEP2 MYO7A ODAD3 SCX LIPH CTNNAL1 SERPIND1 SUN3 ITPR2 MEX3A DRC9 ESRRB GRID2IP TMEM158 MAML2 KIAA0319 ENO3 CLDN2 SH2D6 ZNF385C PGPEP1 ELMO3 ARHGEF37 ONECUT3 IL1RN GPC2 CD164L2 SLC1A1 GJB3 ABHD8 MISP3 LCA5L ETFRF1 APOBEC3B CLHC1 ARID3B OLFML2B PTPN14 DUSP19 PXN HSPG2 ALOX12B ABCC2 DACT1 GPR153 PROSER2 SLC1A3 BEND6 KAZALD1 RBBP8NL DGKA ACBD4 NCKAP1L TMPRSS4 TMEM125 SLC2A1 GOLGA8O ATP10D CD22 CSPG4 POLR2J3 PARD6A IL31RA YAP1 DDIT4L MAP2K3 RSPH1 PLIN5 H2BC5 TBX3 GDA MORN1 CAV1 NPHS1 LIN7A SRPX2 GPR143 CEP126 BCL2L1 SPATA18 PRICKLE1 PNO1 PDE7B SOCS3 APH1B ACSM3 NRBP2 RINL FRK SPACA9 INKA2 PLEKHB1 NOCT LAMA4 AIFM3 GLDC KRT18 DPYD ABLIM2 EMP1 APOBEC3D SULT2B1 MAP3K14 KANSL1L CCN1 C1RL TSPAN1 EPHX2 NPAS1 MYEOV GRIN2C SMIM14 SMIM1 TMPRSS13 BBC3 CTF1 OSBPL5 LRG1 FRMD4B PEX11G TLR5 SGK2 TMEM64 ACTA2 RAB13 H6PD AKR1B10 THBS3 EID3 ARNT2 PCCA SMAD7 BTG2 IDUA TLE6 IQCH TTN BTC CORO1A LHX4 STAT4 DNAH6 BCAR3 CUBN AHNAK2 CYSRT1 MUC12 FANK1 BDNF TRIM38 SEMA4G GRIK5 GPRC5C NBEA TMT1A LZTS3 IRS2 SATB1 ACACB PBXIP1 SH3BP4 FAM167A ADGRB1 PAQR8 IL17RD GPR35 KRT222

Column: 41467_2022_32674_MOESM4_ESM.xlsx-Sheet1-siHHEX
Caption: activation of the TEAD luciferase activity than the WT HHEX (Figure S4b). Notably, the N**1**  Supplementary Data 1
Genes (662): REEP2 SLC33A2 SMAD7 FZD6 PGGT1B SARDH SPAG4 BARD1 TLE6 MYL5 SCAMP1 CRIM1 FCGBP MAP2K4 MTMR6 DGKH CCDC61 EPN3 KLHL28 ZNF76 DLX2 BRME1 GNG7 SGSM1 ACBD3 CTAGE8 CPLANE2 PSKH1 WDTC1 MIER3 WDR35 MIMS1 MT1X EPHB2 NAA30 C17orf67 BTBD2 ANKRD24 TVP23B RHOBTB3 VCL CFAP77 KLF15 ZNF615 F2RL1 FTCDNL1 ACTA2 VCAN DNA2 SYNPO ACO2 ANGPT2 ZMAT3 FCHO2 COL12A1 IL31RA CNFN WDFY1 CMPK1 NIPSNAP1 C3orf18 PLSCR4 SPTBN4 ETS1 CAMSAP2 R3HCC1 PAQR8 ITGA2B OXLD1 PLD3 GNRH1 NAT1 YAP1 C19orf81 ZDHHC18 KBTBD8 SYNE4 CCDC68 SPOPL GREB1L CTF1 HABP4 GADD45B SPAG1 PFKL VGLL3 CMTR2 SMIM13 PLEKHJ1 HS3ST3B1 DDIT4 ELK3 SLCO1B1 SGMS2 RBKS LIN54 TMEM167A PHETA1 TMEM141 DYRK1A ZDHHC16 EPB41L4B SMAD3 CORO1A PROM2 CABP1 SNAI3 KRT80 ASAP1 UGCG PDE4D MISP3 ANKRD46 PDXP SLC25A24 GRAMD4 MMAB ARSA INO80D RPH3AL PLEKHA1 MBOAT1 GRAMD2A WDR54 ZXDA C2orf72 DNM1 MCRIP2 AMOTL2 CTSK ARL15 DKK1 ZDHHC17 UNC5A NOTCH3 FBF1 GRAMD2B GPR153 PPP2R1B BACH2 RAB37 BBC3 KLHL8 EMID1 TMEM219 SACM1L ING4 GALNT7 NRXN2 SYDE2 PRR36 PRSS23 MIER1 PNPT1 CCN2 IPMK NUP50 TXNRD1 LATS2 ZBTB7C C21orf91 KRT7 SKIL C1orf116 IGFLR1 NEK7 LTN1 TBL1XR1 ZCCHC3 BNIP3L SOX12 BMP6 INSIG2 MORN1 ENC1 MPP2 DUSP5 SCN4A SLC16A1 DDX21 GPER1 RAB11FIP2 PIGA MAPK8IP2 FBXL15 RUNX1 TMEM87B ZER1 TWSG1 PPP1R14B NUFIP2 FES CCNL1 DOK4 ARHGAP4 SYP SLCO1B3 CHST11 DNAH5 ECI1 PANX2 PGPEP1 SUCO PEX11G HCFC2 MED11 GARIN5A GPR75 ZNF280B LMNTD2 ALDH3A1 CAPZA2 ARHGAP42 ADAMTS7 GEN1 PAQR3 DHRS12 ZNF709 LOC730098 RPS6KB1 ALKBH8 CEP97 BACH1 SPTBN2 SLC19A2 MKNK2 SEMA6B SOCS5 TM7SF2 ZNF24 SERPINE1 NRTN ANLN ADPRHL1 MYH15 RAB23 NCEH1 AXL STK17B STARD4 CCNE2 MBNL2 SNCG TGFBR3 SH2D3C JAZF1 RNF215 ELMO3 LAMTOR4 SLC25A36 MET RO60 LIMA1 ATE1 FAM78A CDK6 TMEM129 TJP3 KLHDC8B IL1RAP METTL27 ACCS TRAPPC5 LRRC27 TZMP1 SH2B1 TMEM221 CCND1 CHD9 H2AJ NES QKI IRS2 ZSWIM9 ELFN2 ZNF283 EXD3 KRT32 KIF1C ARAP2 ZBTB20 USP12 AHNAK LCORL EVI5 FRAT2 FHIP2A GANAB TLR3 ANKRD63 NIPAL1 C1QTNF6 ATAD2 PTBP3 ZNF367 EID3 SLC38A3 EGFR FCSK B9D1 LSMEM1 CCN1 SCML2 OSBPL8 ADCY6 ENDOG RASGRF1 SMIM1 PALM3 ZBTB33 EMC6 SPDYC FRS2 MAP4K1 ZNF385C ADGRF1 SLC2A3 TGFBR3L DIPK2A RFK IL6ST PAG1 SERPINB7 SIRT2 THEM6 ESCO2 RNASEH2C DNPH1 SDSL VGF MORN3 BIN3 KLHL15 GOLT1B KLF12 PCK2 KLHL11 SBSN MAPK8 CATSPERZ FSTL4 WBP1 PKD1L1 ADGRG6 EIF5A2 NXT2 MORN4 RSPH4A CIMIP2B ERAP2 ZBTB37 ADIRF DOCK5 PLIN5 TMEM187 BIRC3 RASA2 CGREF1 U2AF1 SLC30A7 SLC6A16 TMEM106A CTXN1 TCTA ANO6 SC5D NBL1 CCDC69 AKAP12 ZNF507 SMURF2 HECW1 UTP14C MXD4 ONECUT3 HYCC2 ACVR1C ADAM32 PRRG1 APOLD1 ELOVL6 IFT27 SYCE1L PKN2 CD226 FOXP2 UHMK1 FERRY3 LIFR ZNF837 HMGCR TTC9B PRDM12 ELOVL7 ERBIN CA11 PHOSPHO1 OSBPL5 C19orf73 H2AC25 SAMTOR PPTC7 PARD6B CAV2 FNDC10 SMIM10L2A SEMA7A F3 FEM1C LONP1 ARHGAP29 KATNAL1 BOLA1 SYT12 DPM3 SPACA9 KIF26B MYOM2 CLOCK FOXN2 ASPHD1 TIPARP IFI27 GATD3 ZDHHC21 CCDC92 DNAJC27 GOLGA8B CCDC88B EMP1 OGFR ANTXR2 STARD10 CBFB ALCAM ZBTB6 SCRN2 AKT3 FIGNL1 YTHDF3 ZNF688 ABCB10 OSCP1 ITGA2 MTMR7 SDHAF4 TMEM238 NUDCD3 EVL SEMA3C ESRRB MALT1 GPR179 NAV3 PLEKHH3 PARD6A MEX3A RNMT RPL36A GMFB ZNF850 PTAR1 MTMR9 TRIOBP ID3 CLDN3 LRRC56 SERTAD2 SCML1 GABRE NKAIN1 FGF2 RXRB CPEB4 PEX6 ADAM15 CDC42SE2 TMED7 C2orf81 RBMS1 POLR2J3 COL17A1 COQ4 C1orf122 EIF1AX GNA13 SRPX2 FGD6 CHST2 KLHDC3 LY6D HMGCS1 MRS2 H2BC5 SEC24A ODAD3 AKAP5 NR2F2 MAN2A1 RAB18 KAZALD1 TMX3 ZNF547 TRABD CD52 ASAH2 MPST TRADD GOLGA2 YOD1 KRT81 RND3 CCDC32 DLK2 HHEX COL5A2 MIGA1 NGFR BSN MAP4K5 ZNF358 TMEM63C TP53I3 RAMP1 FOXP4 ADAM19 RILP ZBTB41 ECT2 HYKK ATP6V0A4 ZNF217 DNAL4 CAMK2N2 ZP3 RBBP8NL SPOCK1 KIAA0513 CACFD1 GTF2A1 MEIS3 XPO4 ALDH3B1 MYPOP VAMP7 MED12L KCNQ1 CBY1 TEAD1 OLFM2 BMF NME3 LRRC4B CCDC85B ZNF497 GLS PDE2A ABCC4 NOXO1 TMEM42 CGGBP1 RIT1 ZNF804A ANKRD28 GRM4 CASD1 MYBL1 TPM4 COL6A3 MBLAC1 AOAH FBXL8 RIOK3 MGMT CPO JKAMP EBLN2 IGFL2 PODXL2 PHLDB2 FIBCD1 GALNT5 PTPN14 GNAZ TPRG1 ROM1 AADAC HIPK3 POLR2M SCG2 AZIN2 RBM24 PLS1 SCAND1 THBS1 TLCD4 PIP4K2A AGPAT5 CENPQ TNPO1 INPP4B HSPG2 ASAP2 RDX SIRT1 EMX1 CAV1 DNAJC25 ZNF219 ARL5B BCKDHA PRICKLE4 RHBDL3 ZDHHC1 C5orf22 SLFN12 PCED1A YPEL1 MAPK11 TRIM33 SLC16A7 FAM229B STOML1 ST3GAL3 MTLN PEX39 KLC4 ABCD3 ABHD8 ANKHD1 FBXO24 GSTA2 FRMD4A TMEM168 H1-2 ZSWIM4 ZNF629 IMPA2 ATP13A3 ARK2C TRIB3 PLCD1 GOLGA8A WDR47 LRRC58 KRTAP2-3 ENHO UBE2Q2 KIF17 MTX3 ITGA6 STK40 SAV1 RRN3 BCAR3 SBK1 NEK10 PHGDH EVI5L ZNF451 DNAJB14 HSPA1L
